Paper: PMC7358307
Gene lists read by software from the paper's tables and supplementary files (Rummagene). Names were converted to human gene symbols, whatever the organism studied; row order is not kept.

Column: Table_1.doc-0-Genes
Caption: affecting the prognosis of GC patients in the data downloaded from the TCGA database (**Supplementary Tables 1, 2**)  Click here for additional data file
Genes (62): ANKRD53, ANTXR1, BICC1, CACNA2D3, CCNO, CDH11, CDH6, CFAP157, CHAF1A, CNRIP1, COL12A1, COL4A1, COL4A5, COL5A2, COL8A1, CTHRC1, DCN, DGKI, ELOVL4, FBXL7, FEN1, FGD6, FNDC1, GPX8, GUCY1A2, IFIT2, INHBA, KCND2, LGR6, LOX, LRRC45, LUM, MAB21L2, MATN3, MCEMP1, MMP8, MYL4, NOX4, NUAK1, NUDT10, OLFML2B, P4HA3, PDE1B, PLCL1, PLXDC1, PNMA2, PTH1R, PXDN, RAI14, RGS2, RGS5, RMI1, RPP25, SERPINE1, SLC22A17, SNCG, SPARC, TCEAL7, TMEM200A, TRAF2, VCAN, ZFP36

Column: Table_2.doc-0-Genes
Caption: Click here for additional data file
Genes (47): ANKRD53, ANTXR1, BICC1, CACNA2D3, CCNO, CDH11, CDH6, CFAP157, CHAF1A, CNRIP1, COL4A5, COL8A1, CTHRC1, DCN, DGKI, ELOVL4, FBXL7, FEN1, FNDC1, GUCY1A2, KCND2, LUM, MAB21L2, MATN3, MCEMP1, MMP8, NOX4, NUAK1, NUDT10, P4HA3, PDE1B, PLCL1, PLXDC1, PXDN, RAI14, RGS2, RGS5, RMI1, SERPINE1, SLC22A17, SNCG, SPARC, TCEAL7, TMEM200A, TRAF2, VCAN, ZFP36
